Source: Rummagene, which extracts columns of genes from supplementary tables. Genes are given as human symbols even where the study used another organism, and not in the table's order.

Genes (8): YWHAE RAP1B CTNNA1 AHSG CTNND1 SLC16A1 ITGB3 GGT1
Column: 12885_2017_Article_3301.nxml--Gene_symbol
Caption: androgen-dependent LNCaP cell line and its sublines of C4, C4–2 and C4–2B cell lines [**1**]  Proteins upregulated (>1.5 fold) in C4–2B exosomes compared with LNCaP exosomesITGB3CTNND1CTNNA1AHSGGGT1RAP1BYWHAESLC16A1

Paper: PMC5420129
